Paper: PMC8767499
Source: Rummagene, which extracts columns of genes from supplementary tables. Genes are given as human symbols even where the study used another organism, and not in the table's order.

Column: v1.xml-Table_I-Unnamed_0
Genes (14): THBD, CCR5, CD86, CXCR3, PDCD1LG2, CD80, CD48, CD14, CD40, CD83, NRP1, LILRB4, CD274, SELL
